Paper: PMC3199748
Gene lists read by software from the paper's tables and supplementary files (Rummagene). Names were converted to human gene symbols, whatever the organism studied; row order is not kept.

Column: 1471-2350-12-100.nxml--Unnamed_2
Caption: individuals with high and 402 individuals with low WC. For the WC subset analysis, 4**3**  SNPs with differential association (p < 0.001) with LVM among High and Low Waist Circumference (WC)"GeneTMTC1ITPR2SLC2A13CCDC91BICD1DDX11PDZRN4
Genes (7): BICD1, CCDC91, DDX11, ITPR2, PDZRN4, SLC2A13, TMTC1
